Paper: PMC5995162
Source: Rummagene, which extracts columns of genes from supplementary tables. Genes are given as human symbols even where the study used another organism, and not in the table's order.

Column: mmc6.xlsx-Supp_Table_5-GeneID; mmc7.xlsx-Supp_Table_6-Unnamed_0; mmc5.xlsx-Supp_Table_4-GeneID
Caption: being significantly different across the groups by ANOVA (p < 0.05; Figure 5C and **Table S5**)  Table S5. Comparison of Single-Cell Gene Expression Levels between the Four Identified Expression Clusters of ALDH+ Normal Mammary Cells
Genes (80): ABCB1 ABCG2 AKT1 AKT3 AMOTL2 ANXA3 AR BAX BCL2 BRCA1 CCND1 CD14 CD24 CD3D CD44 CDH1 CDH2 CDH3 CNOT12 CTNNB1 CXCL8 CXCR1 CXCR4 DLL1 EGFR ERBB2 ESR1 EZH2 FBXW7 GAPDH GATA3 GSK3B HES1 HEY2 HPRT1 ID1 ID2 IL6 IL6R ITGA6 ITGAM ITGB3 JAG2 KRT18 KRT19 KRT5 KRT7 KRT8 LIN28A MACO1 MCAM MCL1 MET MKI67 MMP9 MTOR MUC1 NFKB1 NOTCH1 NOTCH2 NOTCH3 NUMB PCNA PGR PROM1 PTEN PTPRC RAB7A SNAI1 SNAI2 SOCS3 SOX2 STAP2 TM4SF1 TSPAN6 UXT WNT2 YAP1 ZEB1 ZEB2
